Gene lists read by software from the paper's tables and supplementary files (Rummagene). Names were converted to human gene symbols, whatever the organism studied; row order is not kept.

Genes (11): FANCL, CTC1, MASTL, ERCC2, POLD3, ANAPC10, EEPD1, SHPRH, LIG3, CHAF1B, MSH2
Column: v1.xml-Table_1-HQ_Variants

Paper: PMC4663158
